Source: Rummagene, which extracts columns of genes from supplementary tables. Genes are given as human symbols even where the study used another organism, and not in the table's order.

Genes (6): CLDN1, MUC2, SLC6A14, SLC7A1, SLC7A2, SLC7A9
Column: animals-15-00170.nxml-Table_3-Gene_Symbol_1

Paper: PMC11758613
